Gene lists read by software from the paper's tables and supplementary files (Rummagene). Names were converted to human gene symbols, whatever the organism studied; row order is not kept.

Genes (11): RPS25 BAG6 RPS24 GPANK1 MSH5 RPS28 CLIC1 C6orf47 RPS21 RPS18 RPS26
Column: JOA-241-966-s001.docx-0-Specimen
Caption: four Hadeda Ibises (for a list of skeletal specimens used, see Supporting Information, Table **S1**)  Data S1  Click here for additional data file

Paper: PMC9482703
